Paper: PMC9385549
Gene lists read by software from the paper's tables and supplementary files (Rummagene). Names were converted to human gene symbols, whatever the organism studied; row order is not kept.

Column: mmc2.xlsx-Sheet1-Supplementary_Table_1_Top_50_upregulated_and_downregulated_DEGs_for_each_cell_cluster_in_the_snRNA-Seq_adipose_tissue_analyses_related_to_Figure_1
Caption: differed, we performed differential gene expression and over-representation analyses on upregulated and downregulated genes (**Tables S1**)  Table S1. Top 50 upregulated and downregulated DEGs for each cell cluster in the snRNA-Seq adipose tissue analyses
Genes (98): SLC5A6 CKB TBC1D2 PAPSS1 COPS4 RND3 PHGDH KIF5C CAPNS1 KCTD19 TMEM205 ILF2 ZDHHC14 GK SLC25A3 LRIG3 CES1 VRK3 EIF3H NME4 BEAN1 ANKRD10 C19orf12 FHIP1B ZNF746 BTK PLEKHA1 FAM32A CILP KCNIP2 ATL1 TMEM116 PKDCC AZGP1 SLC66A3 EIF4H BECN1 TM7SF2 RPS6KA1 DHDDS SNAPIN FKBP8 ANGPTL4 SMARCB1 ITGAM HARS1 SLC25A1 ESYT1 HDAC8 TNFRSF10D CEBPA LGALS3BP ABCB10 KRABD4 MESP1 PDXK EEIG2 ALDH4A1 SLC2A4RG TRAF5 VAMP3 ABCG1 ZMAT1 CD83 PFN2 MED21 HDC CNOT12 PHB1 UQCRC1 SLC7A7 NCSTN DGAT1 PALM UBXN1 HMG20A FAM114A2 APPL2 NDUFS2 ZNF721 PDE7B MTMR10 STAT5A FSTL3 HMGXB3 CSGALNACT2 PTDSS1 PLIN4 AGTR1 PRKAA1 MYBL1 CRAT NPL SYNGR2 REPS1 CIAPIN1 DIS3L2 SCARA3

Column: mmc2.xlsx-Sheet1-Unnamed_9
Genes (94): CYB5A MGST3 C7 IGSF21 UBB SRP14 CEPT1 UQCRB TNIK CHCHD2 CSTB PPIA SKP1 THRSP ATP5F1A ZNF248 H2AJ PODN CDK19 ITGA11 FAU OAZ1 UBL5 KLHL28 ZCCHC14 CHMP1A RPL15 ATL2 NRG3 CARD18 AJAP1 ECHS1 ATP5MG NDUFS8 ELOB METTL13 IL3RA SNTG2 LRP1B SCTR COX4I1 UQCRH ATP5MF ZNF718 GGT5 TNN COX7C COX7A2 PATJ UQCR10 BTNL9 SAR1A ATOH8 SHISA6 GAPDH ATP5PF COX6A1 SDK1 SOD1 IFI44L KCTD1 MBTD1 GSTP1 FIRRM SIRT1 CFL1 LDAH GOLGA8B AKR1C3 ZNF346 NDUFB2 SPAAR S100B PEBP1 MSH4 CDKN2C S100A11 TEK FOSB LDHA MGA COX6C NDUFA1 ACTG1 ARAP1 CYCS GADD45B COXFA4 DHX35 HLA-DRB5 SMG5 COX5B STARD3NL CROCC

Column: mmc2.xlsx-Sheet1-Unnamed_18
Genes (64): ZNF117 ST6GALNAC3 RDH5 RND3 RPL13 GOLGA8A C1orf52 CLK4 TRIB1 COL6A2 IFI16 HCAR2 CCNL1 IFRD1 FYN NFIL3 SLC1A3 ARHGAP6 RPS27 WDPCP RPL37A RGS5 TIA1 STEAP1 RNPC3 CEPT1 CRLS1 APOE VEGFA GMPR2 MLXIPL ANKRD30A LY6E HNF4A OGA TNXB RPL34 PSD4 SLC25A27 SLC25A36 FGF2 CSMD2 MS4A7 FKBP8 GALNT18 CACNA2D1 NFKBIZ VCAN PCF11 NPY1R GABRE FLVCR2 DDX5 ABCA5 RPS11 PNISR TMSB10 MRPL32 SLC38A2 GOLGA8B NABP1 CLK1 THBS1 NAMPT

Column: mmc2.xlsx-Sheet1-Unnamed_27
Genes (52): GIMAP7 SCN4B A2M VIPR1 RAMP2 CD93 PECAM1 MCM7 ID1 RAPGEF3 ROBO4 RGS5 STEAP4 TRAK2 NBL1 AIF1L RAMP3 NES CD300LG CA4 NOTCH3 KDR CD34 APLNR ITGA6 BGN ESAM GPIHBP1 ARHGDIB BST2 BTNL9 IFI27 RBP7 COX4I2 MEOX2 SPARCL1 POSTN WDPCP CD59 ENG WARS1 ARHGEF15 TSC22D1 IGFBP7 IGFBP4 GALNT15 CLDN5 TM4SF1 TMPRSS11F VWF CDH5 AQP1

Column: mmc2.xlsx-Sheet1-Unnamed_36
Genes (86): FCER1G TRPM3 SDK1 CD163 PHLDA1 KATNIP ALK CYP27A1 NOTCH3 NOS1AP SPP1 JUP GALNT14 BTNL9 S100A9 HLA-DRA TMEM131L CROCC KSR1 CD9 ITGB2 LIPA SOBP GPR183 MS4A4A C6 LYZ CTSS PHLDB2 MACROD2 POFUT3 BRF1 STMN1 MEGF11 GPNMB ACP5 RAB7B SMOC1 RNASE6 C1orf162 TREM2 LAMB1 HLA-DMB HLA-DQB1 SYN3 LTBP1 MTG2 FOLR2 HLA-DPB1 FGR C3AR1 PLA2R1 MACROD1 IGSF21 IL1RN CD53 FCGR2A LAPTM5 CD83 ANXA3 FCGR2B SGK1 ELAPOR2 DNMBP TFRC TYROBP ITGAX SRGN CHI3L1 CSMD1 PLA2G7 ACSS3 HLA-DPA1 CD52 IGSF6 GRHL1 FAM13C MS4A6A LCP1 KLF8 RGS2 HLA-DRB1 FPR3 EDIL3 GLIPR1 STK39

Column: mmc2.xlsx-Sheet1-Unnamed_45
Genes (96): RDH5 GMPR ALOX5 PDE3B P2RX1 IL18R1 GSTP1 APBA2 CACNA1A ISLR TNFSF10 APOD SNAPIN ZNF808 GPX3 RAP1GAP2 MYT1 FRMPD2 RAB44 SHC2 SLC25A1 STX3 SERPING1 ZNHIT3 BLMH NWD1 SMPD1 FKBP8 KCNQ1 COL1A2 MUC16 CCDC124 TIMP2 ZNF117 SLCO2B1 ANGPTL2 NPTXR GNG4 CNNM4 CDK15 RPLP0 C1S CFAP263 CELSR1 NR4A3 DHX35 ATP2B2 GIMAP7 RYR1 TMEM229B BTK RLIM CTSL TPSAB1 SLC18A2 MIEN1 ARHGDIB DCTN3 EIF3G KIF5C LEPROT TRIM69 ITM2B ITK CRAT CXCL14 HDC HLA-DPA1 MRPL2 HPGD CIB1 TKT IGFBP3 COL6A3 CFAP46 TAFA5 NDUFS8 NDUFC2 RPSA HPGDS SAAL1 PIK3R6 APOE BIRC3 COL6A2 PTAFR PPIC GNG7 SPP1 RBFOX3 CHCHD2 RAB37 MFAP4 ESYT1 PZP ELOB

Column: mmc2.xlsx-Sheet1-Unnamed_54
Genes (90): TSPO MDH1 LDHA ZNF667 USP49 CD226 MYL12A CHCHD2 ZNF212 FKBP3 PCP4 PSMB6 SLC38A2 MRPS15 PDHA1 GABARAPL2 ZNF274 FOSB PRDX1 SLC16A5 GSTP1 JUN SLC25A1 DZANK1 DNASE1 RASSF9 RTN4RL1 ABCB10 EIF3F GHITM NDUFV1 EIF4A2 ASPSCR1 CKB BCAS1 BMAL2 ISOC2 C12orf43 LTO1 LARS2 SLC29A1 DTX2 MPC2 ZFP36 RDH5 CD59 ZNF175 TMEM8B LILRB4 ANAPC11 EIF3I SLC38A1 TMEM132B PLA2G2A PHLDB3 EGR1 SDHD TRPM3 MYL12B RIMS1 CES1 FAM32A KRABD5 SOCS3 MRO ALS2 DDHD1 CDV3 RASD1 TMEM217 SCYL3 CSTB RAD23A TIMM10 GPR161 TMEM63B RRAGC FBXO27 HSPA8 SLC25A3 PPIB UBB CALM2 GAPDH FGFR1OP2 IGSF5 NME1 SNX17 SLC26A4 RAB35

Column: mmc2.xlsx-Sheet1-Unnamed_63
Genes (84): LCK ATP6V1F CTSL THRSP ANXA1 COXFA4 CES1 CDO1 NALF1 NQO2 HBA2 TNMD MEF2A USH2A SLC25A5 ATP5MC3 POC5 BRINP1 JUN ARL17B FADS1 HLA-DRB5 ZFP36 CHN1 LRP1B RGS6 UBB NFIL3 GSTM3 MALRD1 PRDX1 ENOX1 JUNB OPCML FGF14 CFL2 AMPH DUSP1 PRDX3 EGR1 C11orf24 GALNT13 GAPDH HIGD1A KL PDE9A ARID1B NRXN1 SOCS3 CYCS FAM13C KLF4 SCD BTG2 MYL12A AKR1C3 HPSE2 EMCN PATJ SEMA5A LYZ MROH9 TIMP1 LUM FRAS1 SPP1 CS INPP4B PPA1 RNF144A ZGRF1 PRDX2 NFKBIZ NAMPT MASTL NRG3 TYROBP MPC2 AKT3 H2AC6 FOS FOSB TRIB1 TDRD7

Column: mmc2.xlsx-Sheet1-Unnamed_72
Genes (90): CFH CILP GOLGA8B SCARA5 PCOLCE COL1A1 MYOC C1R C10orf90 SLC35F3 CSMD1 COL6A3 LMX1A ANKS1A DCN SCARA3 PTPRN2 EPM2A GALNT18 LUM AOAH CCN5 ASPNAT AADAC ATP9B PDGFRB PTAFR ABCC3 C3 FN1 MFAP5 ZNF536 ISLR PTPRQ COL1A2 ABCA13 MEDAG THBS2 ITM2A OPCML GABRG3 AXL SRPX MAP2K6 ARHGAP25 POC1B COL6A1 GRIK4 ASPN MMP2 FST PPL GLT1D1 TRPS1 IGFBP6 APBA2 RALGPS1 PI16 ECM1 DLG2 C1S GAS1 MFAP4 OTUD7A CXCL14 DPP6 DOCK5 ST6GAL1 CXCL12 TIMP1 OGN PLEKHG5 CTSK S1PR2 COL6A2 CPXM1 VCAN APOD CDYL COL3A1 KIRREL3 FBLN1 PDGFRA IGFBP3 DOCK2 CCDC170 ABI3BP SORCS3 BCL2 SLC25A21

Column: mmc6.xlsx-Sheet1-Supplementary_Table_5_Top_50_upregulated_and_downregulated_DEGs_for_each_cell_cluster_in_the_scRNA-Seq_SVF_analyses_related_to_Figure_3
Caption: cell 3 had upregulation of transcripts related to very early signs of adipogenesis (WISP2/SFRP2; **Table S5**)  Table S5. Top 50 upregulated and downregulated DEGs for each cell cluster in the scRNA-Seq SVF analyses
Genes (100): CFH GPR183 PLAUR LCP1 IL1B AADAC COL3A1 HLA-DPB1 RBP7 PMAIP1 ABCA8 CXCL12 VEGFD MS4A7 LMO3 PLA2G2A CXCL2 SRGN SSPN SYNGR2 FSTL1 LYZ FBN1 MGP ADH1C SCARA5 F3 COL1A2 CXCL1 MS4A6A CD86 PRRX1 S100A9 CD74 TNF DUSP2 ASPN RGS1 FGF7 CD83 CXCL8 SPP1 LUM PDGFRA FOLR2 CCL3 CHL1 SRPX OGN CCL3L1 CCL4L2 C7 MEST STEAP1 TREM2 CXCL3 CD300LG OLR1 LOX ACKR4 APOD C1orf162 PDGFRL CCDC80 AIF1 VSIG4 OLFML1 C1S C1QB MFAP5 NR4A2 C3AR1 SLC5A3 PCDH18 HLA-DRA CCL8 THBS2 BCL2A1 C3 CXCL14 EFEMP1 CCL4 C1QC HLA-DMA NTRK2 GPX8 EREG IL1RN HLA-DPA1 DCN COL6A3 HLA-DMB TNFAIP3 FMOD TYROBP LAPTM5 FMO1 ADH1B OMD IGFBP3

Column: mmc6.xlsx-Sheet1-Unnamed_9
Genes (97): ACKR3 IDH3G CCL4 EFEMP2 ECM1 SELPLG SERPINE1 LCP1 SERPINF1 TSPAN13 PRG4 MRC1 DEPP1 ADAP2 SPRYD3 SCARA3 GPR34 NR4A3 MFAP5 REL PDGFRL SIGLEC1 MPEG1 FN1 SRPX PTPRC CILP LRRC17 PIGT HSD11B1 SAMSN1 HAS2 CCN5 SRGN FCER1G KDELR3 CD53 IGFBP6 PCOLCE LAIR1 GMFG LGALS3BP FPR1 HSPB6 KYNU VAMP8 PDE4D MMP2 FCGR2A ETS2 FPR3 C5AR1 MS4A7 DUSP2 COL1A1 TNF VSIG4 TPPP3 PLA2G2A HPGDS CRABP2 SERPING1 MCTP1 OLFML3 S1PR2 CLEC3B PLAC9 PRAF2 RGS16 CD52 CSMD1 TIMP1 CCL3L1 LAPTM5 MFAP4 CSF1R CLU RASGEF1B CD86 PTGES MS4A4A CNTNAP2 POLD2 C3AR1 ALOX5AP CPM TNC IL1RN THY1 CFD LOXL1 BCL2A1 HLA-DQA1 CCRL2 MFAP2 ISLR F13A1

Column: mmc6.xlsx-Sheet1-Unnamed_18
Genes (100): COL6A1 NFKB1 CXCL16 CXCL14 STMN1 LCP1 FGF7 MMP2 APOD PLEKHB2 FBLN1 FCGR2A DUSP2 OMD CTSK MPP1 SYNGR2 TNFAIP3 PLAUR DCLK1 PDGFRB CA4 C3 AEBP1 CCN5 CCL3 RHOG NUPR1 BST2 ABCA6 ADA2 CTSH SPRY1 CDKN1C CD86 HLA-DRB5 WARS1 SNAPC5 LAMC1 FBLN5 C1R NOVA1 RASGEF1B ICAM2 IGFBP6 CCRL2 RGS1 PRRX1 SFRP2 PRXL2A DIPK2B PECAM1 C1QTNF7 LYZ SSPN HLA-DRB1 GIMAP7 COL1A2 CRHBP CD74 C1QC PDGFRA ECM2 PLAC9 SLA FST IER3 SRGN HLA-DQA1 HLA-DMB OGN HLA-DPA1 LMO3 RUNX1T1 CD93 BCL2A1 CCDC80 IGFBP5 CD14 MXRA8 BDH2 ERRFI1 COL6A3 LY86 MGP GIMAP4 NPL DCN HLA-DQB1 HLA-DPB1 CRYAB LAPTM5 USP53 CFH CHRDL1 ABCA10 GSN VAMP8 GAS1 MYOC

Column: mmc6.xlsx-Sheet1-Unnamed_27
Genes (95): PTPRD HNRNPK CD74 HLA-DPB1 TIMP3 PTPRT AIF1 NRXN3 PRKN TYROBP ERC2 LUM LRRC4C HSPA8 MS4A6A HLA-DPA1 TMSB4X RNASE1 NFKBIA SPARC ANXA1 SIPA1L3 GRID1 IL1RAPL2 NXN B2M ASIC2 SDCBP ANKS1B FHIT POSTN CTNNA2 CALM2 FCER1G OPCML SRP14 FTL CACNA1A ARL6IP1 DSCAM SUGCT DUX4 KIF26B HLA-DRA ARHGDIB CALN1 DAB1 SYN3 HLA-DMA EIF1 DLGAP1 CCL4 GRID2 DPP10 CXCL3 KAZN RBM3 ASPN CD164 C1QB CTSB CXCL2 GNG7 CSMD1 FABP4 CTNNA3 CDH18 ATP5F1B FABP5 SHANK2 DPP6 EYS MS4A7 CCL2 HLA-DRB1 SAA1 GALNT17 DMD LYZ CDH4 ASAH1 PTPRN2 RBFOX1 MACROD2 ANXA5 DLG2 CD52 IL1RAPL1 AGBL4 GALNTL6 FOLR2 CNTNAP2 EEF1A1 RPL10 ANXA2

Column: mmc6.xlsx-Sheet1-Unnamed_36
Genes (97): PRKCD TMEM179 FGR PLA2G2A CCR3 EID1 DLGAP2 COL23A1 MAD1L1 MFAP4 RPS3A TAFA5 CCP110 CCL3L1 FSTL1 RBFOX3 C1S DCN IL1B RGS1 PRDM16 CCL4L2 PTPRN2 ATP2B2 HSPA8 ZNF549 RAP1GAP SAT1 SBK1 KCNT1 CCL2 ATP6V1F ATP6V0B TRPV4 GALNT9 NNMT SHANK2 CELSR1 ZFP36L2 HIGD2A MS4A6A GPR183 LUM CCL3 ADAMTS13 RNF214 HOMER2 LEPROT RIMKLA SOD1 BCL2A1 TUBA1A STK40 RPTOR ID2 CCDC170 SDK2 HLA-DRA PMP22 CD83 TIMP1 ZBTB3 HMCN2 DGAT2 SH3BGRL3 HNRNPK CTSL FSTL4 DLGAP4 NCF4 ADCY9 SCUBE1 LINGO1 FOLR2 ASPN RPL5 TUBB SPOUT1 TRMT112 PLCH2 LDHA CNBP METAP1D NPSR1 H2AZ1 RPL14 CRYM PSME1 ARL6IP1 KLF6 CDH4 SRPX FOSB CASZ1 AJAP1 GPT2 DNAJA1

Column: mmc6.xlsx-Sheet1-Unnamed_45
Genes (91): PCNA CILP MFAP5 ACKR3 MEST NET1 EPB41L4A THBS4 THBS2 FCGR2B SDF2 PTMA CRABP2 MPDU1 RPS19 TRDN EPB41L4B TADA3 ERRFI1 KLF10 KDELR3 TNF MGP CCN2 CCL4 SATB2 CCL2 ENPP6 SRPX RUBCNL IGFBP3 FAN1 BCL2A1 CIMIP6 CD14 SLC5A3 EFEMP1 KREMEN1 TRIM67 ZHX1 PLAU SIGIRR CNOT6 TOPORS CFH CYB5R1 ATP8A2 SESN3 LMO3 DAAM2 SPTSSA LUM TUBB6 PCDH18 CXCL8 AADAC OMD OAT REXO2 GATA3 TMEM140 HIRA VPS25 PFKFB1 SP140 FMOD CSGALNACT1 FAM32A CABCOCO1 FGF7 IL1B PDGFRA RIOX2 SOSTDC1 DCN CNIH1 VSIG4 VEGFB ZNF684 OLFML1 CCL4L2 CXCL14 TRMT9B DNAJC12 BTRC RNF139 GPR176 PSMB5 ITK PLIN1 OGN

Column: mmc6.xlsx-Sheet1-Unnamed_54
Genes (98): OGN CDH5 C1QA UROD FBN1 SESN3 LUM MFAP5 ITGA6 RNASE6 MGP CD300LG DPT VWF TSPAN13 NHERF2 SPAAR DCN CAVIN2 NEURL1B LPL AIF1L FGL2 RBP7 CCL4L2 FCGR2B TM4SF18 CD52 ITGA1 PALMD LMO3 TNF C1QB FABP4 DIPK2B CADM2 CD83 CA4 FCGR3A TMEM37 OLFML1 COL1A2 C1QC CLIC5 TIE1 KIAA1217 EPAS1 JAM2 ARHGAP29 GLIPR1 AIF1 ADGRL4 ECM1 HSD17B13 SPARCL1 CCL3L1 GPIHBP1 TMEM176B LYVE1 UCP2 TNFAIP3 RASGRF2 FOLR2 KIF25 PLAUR SHANK3 TMEM176A IGSF6 AADAC OCIAD2 CXCL3 ST6GALNAC3 ADGRF5 BTNL9 IL1B BCL2A1 MS4A7 CCL4 CLDN5 AFDN MAGI1 MECOM PPARG TYROBP TIMP4 CXCL2 EMCN TM4SF1 NINJ1 LYZ MEOX2 MPEG1 DSG2 TNMD C1orf162 GPR183 PTPRB CXCL8

Column: mmc6.xlsx-Sheet1-Unnamed_63
Genes (98): CA4 FCER1A CD83 FTL OR51E1 SOCS2 DUSP2 HSD17B13 CLEC14A NPL TYROBP TSPAN7 PLAUR VSIG4 TSPAN6 IL1B MMRN2 PODXL DNASE1L3 S1PR1 NOSTRIN CCL4L2 ADGRL4 EFNA1 AQP1 TM4SF18 NCF2 SPARCL1 C1QC CLDN5 NR4A3 CD52 MS4A7 CCL3 TNFAIP3 ACP5 TNF PTGS2 MS4A6A EREG ICAM2 RGS1 CRHBP RBP7 FOLR2 TCIM ANXA3 PI16 CALCRL CXCL8 CCL4 CAVIN2 DSG2 TREM2 PIK3R3 GNG11 FCGR3A OLR1 GIMAP6 APOC1 EPAS1 CDH5 ESAM C3AR1 CD200 PLEK IFI27 IGSF6 C5AR1 TSPAN13 BCL2A1 CD53 AIF1 PALMD CD300LG FCGR2A LGMN FABP4 IL1RN GIMAP7 HYAL2 GPR183 TM4SF1 CSF1R KIF25 MYCT1 FPR3 CYYR1 ITGA6 IL10RA CD14 TIMP4 DIPK2B NR4A2 BCL6B CCL3L1 FGR CXCL3

Column: mmc6.xlsx-Sheet1-Unnamed_72
Genes (55): AQP1 COL3A1 ADAMTS1 GUCY1B1 IGFBP3 GNPDA2 OR51E1 AVPR1A FGF7 DUSP2 TSPAN7 CRHBP TM4SF1 TM4SF18 TFPI2 FKBP14 STEAP4 RTL6 ADAMTS5 MEST AGTR1 THBS4 AKTIP ABCC9 CD36 COMMD8 NR2F2 SPRY2 MILR1 FOXN2 COL4A1 ABCA8 CAVIN2 MYCT1 ITGB2 MYNN ASPN SAMSN1 IGFBP7 RBP7 MCAM POSTN FABP4 GSTA4 ITGAX HES1 CFL2 ADGRL4 FTH1 SOCS2 PODXL ADGRF5 ERRFI1 TSPAN6 RGS5

Column: mmc6.xlsx-Sheet1-Unnamed_81
Genes (99): RPL38 CMA1 RPL39 RPL27A MS4A2 SGSH LAX1 NDUFB1 IL18R1 RPS27A RPL27 TPSD1 RPS23 ARHGDIA RPS13 RPL32 RPL7 RPS27 MT-ND1 RPL31 RPL30 RPL21 GRAP2 PAG1 OST4 RPS24 RPL41 COMMD6 IL33R MLPH ATP5MK RPS20 SLC45A3 RHEX RPS29 HDC VWA5A MAS1L SYTL3 SLC24A3 PZP ADRB2 RPL24 ENPP3 RPL34 TPT1 MT-ND2 CD69 LIF RPL9 MT-CO3 TPSB2 GATA2 MT-CYB COX7C MT-CO2 MT-ND4 RPS7 CAPG LMNA ELL2 RPL19 ALOX5 ICAM1 RPS18 RPL35A RPS14 HPGDS RGS13 RPL23A CPA3 P2RX1 TESPA1 NR4A1 HPGD MCTP2 RPL37A CSF1 TPSAB1 RPS3A RPLP1 RPL23 ABHD4 KIT GPAA1 MT-ATP6 RPL26 SIGLEC8 CDK15 MT-ND3 MT-ATP8 PPP1R15A CTSG RPS25 POMP CD82 LAT2 FABP4 RPL37

Column: mmc6.xlsx-Sheet1-Unnamed_90
Genes (90): LCK TLR4 CLEC2D XCL1 ISG20 GINM1 UBE2A CD14 RHOB CD2 SPATS2L PYHIN1 TACC1 SLC38A1 GNLY TMEM205 GZMH CREG1 KLRB1 IFT52 GLOD4 XCL2 ARL4C GPR65 NUPR1 KLRF1 GZMB CTSW TIGIT FCRL6 HADHA NAGK APOBEC3G CD52 CD3E RHOBTB3 RAB34 HOPX CD3G IL7R CD8A CLU C1orf54 CD48 FOLR2 KDELR1 CCL5 PRF1 SNX2 HADHB SH2D1A HSDL2 CFL2 KLRD1 ENG ASPH SDC2 GNS CST7 NKG7 MRPL19 RHOQ RASGRP1 IER3 RGS1 CX3CR1 TENT5C PTPN22 CD8B IL2RG LAMP2 TGOLN2 PLAC8 GZMA CMC1 CD69 CD3D CTSH PCBD1 LGMN COMT GNB2 NFIA IKZF3 CXCR4 CEBPD GRN LPL NAGA BLVRB

Column: mmc6.xlsx-Sheet1-Unnamed_99
Genes (54): HSD11B1 GPX8 SNX2 FCGR2B ABCA6 PLA2G2A GPR34 NR4A2 MPEG1 SLC40A1 CCL13 RASGRP3 CREG1 LYVE1 P2RY13 TLR5 FOLR2 CCL2 EGR2 ZBTB10 IL1B RNASE1 ITSN1 XG MGP NINJ1 P2RY14 BTG2 MS4A6A VPS35 MS4A4A CCL18 VEZF1 MS4A7 ALDH1A1 UFL1 CCL4 C3 CCL3L1 EMB CSF1R CCL4L2 OLFML1 CXCL8 F13A1 C1orf162 CCL8 TNF GPR183 LGMN ABCA9 CD84 FPR3 LILRB5

Column: mmc6.xlsx-Sheet1-Unnamed_108
Genes (98): CCN5 FGF7 GJA1 EGR2 COL1A2 AADAC GPR34 P2RY13 ADAMTS5 ANGPTL2 SLC5A3 LUM C1QA MRC1 PLA2G2A LYVE1 CTSC FCGR2A CCL8 C1QC SIGLEC1 CLU OLFML1 CCL2 NINJ1 C1R CCL3L1 ECM2 PRRX1 ANGPTL1 CXCL1 VSIG4 C1S CYBB MYOC RNASE1 PMAIP1 ISLR LAIR1 MS4A6A TGFBI C1QB MGP PDGFRA ADH1B CCL4 MFAP5 LGMN FCGR2B CFH CD83 CCL13 EFEMP1 COL3A1 NR4A2 P2RY14 ERRFI1 CCL3 LMO3 ASPN CILP C3 CXCL14 CD14 MPEG1 CCL18 MS4A4A ADAP2 CD209 FST FBN1 SCARA5 CSF1R MFAP4 DCN FOLR2 CXCL8 IGFBP3 ACKR3 MS4A7 APOD AIF1 STAB1 FBLN5 LILRB5 C3AR1 F13A1 NOVA1 NNMT SRPX COL6A3 FSTL1 OMD CCL4L2 IGFBP6 ALOX5AP COL1A1 OGN

Column: mmc6.xlsx-Sheet1-Unnamed_117
Genes (100): CD163 FCGR2B DAB2 RNASE1 HLA-DMB TNFAIP6 CILP CXCL14 CD4 CFH SGCE VSIG4 P2RY14 RNF139 FOLR2 IGFBP6 HLA-DRB1 SRPX AEBP1 PLA2G2A MAFB MS4A6A MGP CKS1B HLA-DMA GSTM3 FBLN1 ADM LYVE1 ANGPTL2 C1QB MFAP4 C1S RNASE6 CR1 COL1A2 TFPI NPC2 CRABP2 ADAMTS5 FCER1G C1QA CZIB THBS2 SDF2 MRC1 EMB CST3 COPS8 RNASET2 HCST C1QC F13A1 PCDH18 PRELP COL3A1 CD14 FGF7 LOX DCN VAMP8 LGMN COL1A1 CCDC141 SCN9A ANP32E OMD FSTL1 FRMD4B PDGFRA CTHRC1 FCGR2A FBLN5 ADAP2 HLA-DPB1 MFAP5 EFEMP1 NINJ1 CD74 IGFBP3 NT5E MS4A4A MPEG1 CSF1R MS4A7 ERRFI1 LILRB5 TGFBI SERPINF1 ACKR3 AIF1 CFL2 FAM32A HLA-DRA BCAT1 FCGRT LUM SNAI2 CCDC170 ARL1

Column: mmc6.xlsx-Sheet1-Unnamed_126
Genes (95): KMO LIPN CCL20 COL1A1 AKR1C1 S100A9 TCEAL9 PGRMC1 HLA-DQB1 ITM2A RND3 S100A16 CD34 SMAD5 LIFR SERPINA1 MT1E CNN3 CCN1 IL1A TNFAIP3 GPR183 NLRP3 IL1B AREG FKBP9 MT1M BIRC3 CAV1 GJA1 ASPN FAM229B TNFAIP8 BCL2A1 IL10 HACD3 FCN1 CD59 KYNU CFL2 CLEC7A COL6A1 ECI2 PDLIM1 NNMT EREG SIPA1L1 PRXL2A RAMP2 OLR1 ANGPTL2 TSPAN6 HLA-DQA1 DUSP2 SRPX TMEM52B COL4A1 CTHRC1 LYZ CD200 COXFA4L3 HLA-DRA FERMT2 PTGS2 PDGFRL PLAUR LST1 SERPINB9 AADAC TRAF1 CRIP2 NQO1 C1orf162 S100A8 POSTN IFITM1 CLEC10A HSPB6 CLEC12A SELENBP1 NFKB1 REL THY1 ASS1 ATP2B1 PPIC CD1C SGCE IL1R2 COL3A1 LGALS2 FBXO3 CXCL12 FCER1A DAPP1

Column: mmc7.xlsx-Sheet1-Supplementary_Table_6_Top_50_genes_in_each_module_of_scRNA-Seq_SVF_pseudotime_trajectory_analysis_related_to_Figure_3
Caption: summarize co-regulated mRNA transcripts throughout the pseudotime trajectory revealing 14 different modules (Figure 3E; **Table S6**)  Table S6. Top 50 genes in each module of scRNA-Seq SVF pseudotime trajectory analysis
Genes (570): REC8 CACNA2D3 CACTIN CDH18 TMA7 ZNF707 RHOC PCSK9 LAMTOR2 THOP1 LAPTM4A LSP1 NPIPB8 CARD11 SLC38A3 URAD COX7C BMP8A DCN C1QB MMEL1 OPRD1 NOS1 DLGAP2 CSMD1 RYR3 RBFOX3 PPFIA4 GPRIN1 HLA-DQB1 ASB10 FAM9B ATAD3A GRIK4 IQCJ-SCHIP1 PDLIM2 CPNE7 NOC2L TANGO6 PRRT1B ENTREP2 MGAT3 LMAN2 PLIN5 SRGAP3 SLC25A39 UBB TMEM132D ATP6AP1 AGTRAP GALNT17 VDAC3 CGREF1 SIPA1L3 LMX1B TRMT112 CARMIL2 RPL34 COL2A1 NDUFA1 TYROBP SAPCD2 BTF3 CACNA1D TMEM258 WNT10A LRRTM4 RYR2 FKBP2 TMEM130 PCOLCE NOS1AP L1CAM CUTA FRMD4A IL1RAPL2 SRRM5 CTSD AIF1 PRDM16 STX1A CCDC187 ZBTB39 SCAMP3 PPP4R4 ZYX RPL11 GPRIN2 LHX2 PTPRT PTPRN2 DSCAML1 CDK2AP2 OST4 ANXA1 CACNA1C ASPN NKD2 MYO3B TRPM5 PGAP3 PLEKHG6 EIF4E2 NRXN1 S100A6 ERC2 ILF2 MBD4 SDK2 ATP2A3 ANXA2 LIF RPL18 ALDH3A1 ISL1 ADARB2 OTUD7A ATXN7L2 CUX2 HLA-DMA RAP1GAP RPL35 ABCA2 MAGEB10 HLA-DRB1 DPH1 COL7A1 TPPP3 PPIC RTN4R GATA5 RPL10 SULT4A1 ROR2 XKR6 PSD H2AJ COPS6 DPF1 TOMM7 RCN1 RABAC1 CYP1B1 CTNNA2 TAS1R2 ARMC5 MMP21 DOCK3 CATSPERD HSPB6 SORCS2 FAU KCNJ4 CHRNB4 CHTF18 GUCY2D HECW1 SCNN1D SHH RPL36AL ADGRB1 RNH1 SLAMF8 GJB1 STX1B UPK3A KCNH8 GALNTL6 PREX1 ADGRL3 MYO18B CFAP97D2 SGCZ RTL8C PSMB5 EDN3 LSM7 APRT NRG3 PDE4D KCNH2 ATP8A2 VAMP3 SEMA6D ZNF687 NACC1 ATAD3B AADAC KCNT1 GRID2 COL9A3 IL17REL ATP5PD SNTG1 DOC2B AP5B1 GALNT18 GRID1 PIP5KL1 ZNF316 WNT4 SYN3 IGSF21 THSD7B FER1L6 SLC6A18 SLC35F4 GINS2 SPHK1 RPL24 LRFN3 CNR2 MAPK3 DLL4 PRX FBXO2 C1orf122 MUC2 HR AGBL4 ECM1 ISLR FAM227B ARPC1B CCDC61 TIMM13 KCTD11 COX6A1 TCF15 LRWD1 GRINA CRABP2 SSR4 RPLP0 FAM131A SRPX CDH4 MFAP2 ASTN2 AQP6 CAMKV TIMP3 ASCL5 LAMTOR5 HPCA RPL7A HPCAL4 GDAP1L1 SHISA7 RAPSN CACNA1A TINCR CHST13 RBBP8NL PGLS RPL23A ANKS1B PTPN3 MYL11 SLC2A1 MRPL36 ONECUT3 NAIF1 SKOR1 SLC7A5 ARF5 CNTN5 RPL41 INTS11 ERLEC1 SLC1A6 CHRDL2 DUX4 SERINC2 CYP4A11 PATJ ENPP7 IL13 MEST DBH CLPP GMFG TMOD1 TMEM59L FOXO6 ANAPC2 ADGRD2 MLN PLCH2 ATP2B2 TNNI1 TAFA5 NSG2 RIPK4 PCDH15 MYOM3 FAM131B SLC24A2 CCDC27 CARNS1 OR2I1 FBXL19 TBKBP1 PLB1 ZNF697 GMPPA CEL ISOC2 RUSF1 ADCY8 SORCS1 C1QC MYH14 IL2RB SH2D5 RPL10A SPHKAP CSMD2 FIBCD1 POP4 SLC6A12 GPSM1 OGDHL HIVEP3 BMP8B PRRT4 CELSR3 DLGAP1 AANAT RPS3A NUTF2 DISP3 RBP3 ALG3 MYRF GSTM3 MACROD2 SHANK2 THSD4 CREB3 SRM EDC4 RASGEF1C TAF6 ALKBH7 PGRMC1 JPH2 FGFR3 AGAP2 PADI1 EPB41 PHACTR3 RBM3 CASQ1 CASZ1 SH3RF3 CAPN15 BIK SUN2 CNGB3 VAV2 CADM4 AIFM3 GRIN1 TMEM176A COL4A6 PPP1CA CTU2 COL11A2 PTK6 ALK HID1 ZNF511-PRAP1 RPS20 USP2 HCST CPA5 CLEC3B S100A16 TRAPPC2L PTPRH TEDC1 LUM TESK1 NPTXR ANKFN1 ZG16B ATAD3C TMED9 RPL32 SCNN1B CCNA1 SUGCT MTUS2 MUC5B JAKMIP3 TUBAL3 ASIC4 ARHGEF16 OSBP2 RHBG HSBP1 GABBR2 ARL6IP1 CAV3 KCNJ18 DNAH9 EPPK1 NPW RASSF7 ACBD4 RBFOX1 FSTL4 RIMBP2 TRIM72 CDH23 COXFA4 TMEM132B KCNG4 KIRREL3 CTNNA3 ADGRB2 LTBP3 NTM AGBL1 TENM4 HIGD2A CHGA ROMO1 CPNE4 CD177 ARHGAP39 MCOLN1 RASL10A SLC22A11 PPP2R5B KCTD17 DPP6 KSR2 PLP2 PAX1 TGM1 REXO1 CDH24 SH2B2 DAB1 RPSA OLFML1 MEGF11 CALN1 TUBA1B OTX2 VSTM2L C2orf72 EYS RNF123 VSIR TMEM147 KCNMA1 RAN RAB25 COL9A2 GPR137 KIF26B RPL19 USH2A PCBP1 PKM COL23A1 ADCY4 COL26A1 AGRN DSCAM MAD1L1 TTBK1 OPCML FRAS1 RPTOR DPYSL4 DCST1 AMER3 SBDS ABCG4 TMEM121B CCL3 B3GNT7 TMEM171 LRRC4C RPS11 ADAMTSL2 LARGE1 NT5C1A PCYT2 MSI2 PINK1 PSMC3 ENPP6 CEMIP FIBP HBM TBATA RPL18A RHPN1 GTF2IRD1 DRC7 NELL1 ADSS1 RPS6KB2 TMEM179B NAGK CNTNAP2 BPIFA2 CCDC85C TSPO DEGS2 ZNF536 GRN PROCA1 CFAP77 SPDEF CFAP99 COMT TYW1B FOLR2 RYR1 CLEC20A THY1 TPRN NEURL4 TM7SF2 FOXA3 CHMP6 MAB21L4 HEPACAM GPX8 ARHGEF19 RRAS PACSIN3 KY JAG2 ZNHIT1 DNAH17 NTN1 OPRL1 GAL3ST1 PYCR1 MTA1 RAB1B SYT3 TSPAN4 TRAPPC9 DLK1 NEURL3 GNG7 LRRC8E DPP10 GRIP1 LMTK3 TENM2 TRAPPC1 EID1 ANKRD9 NXN SLC25A5 EGLN3 ASIC2 FRY SNCB FHIT RAP1GAP2

Column: mmc4.xlsx-Sheet1-Supplementary_Table_1_Top_50_upregulated_and_downregulated_DEGs_for_each_cell_cluster_in_the_snRNA-Seq_adipocyte_analyses_related_to_Figure_2
Caption: To test for adipocyte heterogeneity, we performed DEG and over-representation analyses (**Tables S3**)  Table S3. Top 50 upregulated and downregulated DEGs for each cell cluster in the snRNA-Seq adipocyte analyses
Genes (98): DCN PDHA1 DHCR24 TALDO1 CSF2RA GPT ANKRD44 CILP GGT5 ANGPTL8 NDUFV1 APP AMPH KLHDC8B C14orf180 NRG3 NNAT PRELID2 CYB561A3 ALDH4A1 DHRS11 PPIF CPNE4 ALAD SHMT1 HMCN1 CCND1 ACOT1 FLRT2 PTGFR FBLN1 TMBIM1 ENPP6 CKMT2 C3 MMP28 SMYD3 CES1 CNTN4 RASD1 NEGR1 TUBB2A FASN TUBG1 MMP2 UQCRC1 NPAS3 BICC1 THEM6 VIT PI16 IFI44L CNTNAP2 ACOT2 CHL1 PRRX1 ITM2A OGN CUX2 FADS1 APOD DCLK1 ZNF385B EMCN SCRN2 BMPER ROBO2 APMAP ARHGDIA SHROOM2 MSC LIPE NUDT16L1 HPGD ACAD9 HDHD3 MGP SUOX IDH3B SCD RBFOX1 OSGIN1 ALDOC PGAM1 SCARA3 FDPS PRKG1 CCN2 CXCL14 LUM THBS2 PLIN4 DACH1 C7 PTPRD ASPNAT H2AC6 ELOVL6

Column: mmc4.xlsx-Sheet1-Unnamed_9
Genes (97): MYC PLEKHG1 ADGRL4 RPL12 ALDH4A1 IRF1 GPX3 COX5B PI16 MT-CO2 PGAM1 CES1 RBP7 ELOVL6 NFIL3 CSRP2 PECAM1 ANKRD44 FASN ECM1 CERCAM ALDOC EVA1C SCD GLIPR2 FADS1 CKMT2 ABCC3 PIM1 ANGPTL8 MMRN2 SCRN2 AADAC FLT1 COL1A2 CDKN1C DACH1 RND3 MT-ND6 ZNF616 MSC TUBB2A THY1 PTPRB FAU LIFR MT-ATP6 C14orf180 ABCC9 TMBIM1 MT-ND3 CAPG ATP6AP1 LRRFIP1 RPL29 RPL35A SPP1 CD300LG CCND1 SLC2A5 NHERF2 FDPS SOCS3 CDKN1A LIPE MT1X ARHGDIA TMEM176B PDGFRA CREB3 CD93 RAC1 BTNL9 EPAS1 H2AC6 SPARCL1 RPL27 MCTP1 SLC25A25 CLDN5 IFI44L ADGRF5 KDR AAMP DSG2 COL1A1 TUBB4B RGS5 SFRP2 PPFIBP1 PRAG1 CSF2RA RPL35 VWF H4C3 CISH CADM2

Column: mmc4.xlsx-Sheet1-Unnamed_18
Genes (91): PDGFRA ZFR2 SPRYD3 CUX2 MYC RHPN2 APOD FGL2 GPC5 CNTN5 CNTN4 COL1A1 RAB11FIP4 MFAP4 NRG1 C3 S100A4 FN1 PLA2G2A RGS16 DCN DPP10 PTGES PTK7 CFH AADAC ERC2 SULT2B1 CALN1 IL18R1 HLA-DPB1 MFAP5 SRPX AEBP1 NRG3 IFI27L2 LRRC4C PTPRT BDH2 LAMC3 ENPP6 C1R DOCK10 MARCKS NRXN3 IGFBP6 LSAMP TIMP1 COL3A1 MMP2 GPNMB PRKAG1 EYS CXCL14 LUM CTNNA2 MGP KCNIP4 THY1 OLFML1 OPCML IL1RAPL2 COL1A2 PTPRD NELL1 CDH18 SCARA5 ISLR RBFOX1 HDC RYR2 CCN5 IGFBP3 CNTNAP2 RAB34 CXCL12 MEDAG COL6A1 CCL2 COL26A1 AGBL1 CD34 VAV1 IL1RAPL1 CACNA1A COL6A3 CTSK ADARB2 GALNTL6 C1S PCOLCE

Column: mmc4.xlsx-Sheet1-Unnamed_27
Genes (91): GSG1L THY1 PI16 ADARB2 CPXM1 DSCAM ECM1 CSMD1 CFH IGFBP3 TMEM176B AADAC MAGI2 PTPRT THBS2 MACROD2 PCOLCE GLIS1 TIMP1 MMP2 CXCL12 COL3A1 PDGFRA ANKFN1 LUM VAT1L SHANK2 PTGES OLFML3 DAB1 ZNF536 ATP2B2 CRABP2 SCARA3 RBFOX1 CXCL14 C3 MYOC NRG3 KSR2 FRMPD2 MFAP5 COL26A1 DLGAP1 AEBP1 WDR89 CTNNA2 GPNMB MEDAG NRG1 PDE4D ISLR SCARA5 CILP IGFBP6 RGS16 FGL2 FBLN1 NCKAP5 C1R PRRX1 OPCML SRGAP3 CACNA1A OLFML1 FN1 ABTB3 COL6A3 PPL COL1A2 GRIN2A CADM2 ITM2A MYO5B APOD AGBL1 DLGAP2 DCN ENPP6 SYT17 CTSK IL1RAPL2 SRPX TNIK MGP VCAN ABAT AGBL4 OGN PLCG2 COL1A1

Column: mmc4.xlsx-Sheet1-Unnamed_36
Genes (50): CTSS CD53 C1QA HLA-DQA1 PLEK C1QB HLA-DRB1 HLA-DPA1 TREM2 CXCL3 MS4A7 SLA MNDA HLA-DQB1 CYBB HLA-DRA GPR183 HLA-DPB1 CD52 FCER1G FOLR2 ITGB2 CD74 RNASE6 LAPTM5 DUSP2 CXCL2 FERMT3 FGR HLA-DMB IL1B C1QC CXCL8 LGALS9 BCL2A1 LYZ NFKBIA TYROBP HCST TNF ACP5 HLA-DRB5 FCGR3A HLA-DMA LCP1 MPEG1 ITGAX C1orf162 VSIG4 NCF2
